Paper: PMC9198270
Gene lists read by software from the paper's tables and supplementary files (Rummagene). Names were converted to human gene symbols, whatever the organism studied; row order is not kept.

Column: main.nxml--Gene_name
Caption: DDX5 can resolve DNA and RNA G-quadruplexes as well as hairpin structures [86], [87] (**Table 1**)  Important helicases that play a role unwinding RNA and DNA secondary structures. G4s in the table refer to G-quadruplexes. This a non-exhaustive list of relevant DNA/RNA helicases. Additional examples are reviewed by [92], [93], [94]. Alternative gene names are listed between parenthesis and gene paralogs with homologous functions are separated by “/”PIF1ERCC2BLMWRNDHX9 (DDX9)DHX36DDX5/DDX17DDX21DDX1DDX2A/DDX2B (EIF4A1/EIF4A2)DDX41DDX39B (UAP56)SETXAQR (EMB4)
Genes (9): BLM DDX1 DDX21 DDX41 DHX36 ERCC2 PIF1 SETX WRN
